Paper: PMC9357003
Gene lists read by software from the paper's tables and supplementary files (Rummagene). Names were converted to human gene symbols, whatever the organism studied; row order is not kept.

Column: 41467_2022_32295_MOESM7_ESM.xlsx-2C-Unnamed_0
Genes (6): AXIN2 FZD9 NLGN3 SOX17 SYT11 TBXT

Column: 41467_2022_32295_MOESM7_ESM.xlsx-2e-EB-qPCR
Genes (7): SOX17 TBXT NANOG FOXA2 EOMES SOX1 PAX6

Column: 41467_2022_32295_MOESM7_ESM.xlsx-S2k-Unnamed_1
Genes (8): RNF2 FZD4 HDAC1 CTRL EHMT2 RSPO4 FZD9 AXIN2

Column: 41467_2022_32295_MOESM7_ESM.xlsx-S2k-Unnamed_15
Genes (5): AXIN2 CTRL FZD9 RSPO4 FZD4

Column: 41467_2022_32295_MOESM7_ESM.xlsx-S4k-Unnamed_0
Genes (5): PCGF6 OTX1 INPP5F WDR36 KLF1
